Paper: PMC7568716
Source: Rummagene, which extracts columns of genes from supplementary tables. Genes are given as human symbols even where the study used another organism, and not in the table's order.

Column: 11523_2020_741_MOESM1_ESM.docx-0-Target_gene
Caption: Supplementary material 1 (DOCX 647 kb)
Genes (5): GAPDH KLF4 NANOG POU5F1 SOX2
